Paper: PMC12429097
Source: Rummagene, which extracts columns of genes from supplementary tables. Genes are given as human symbols even where the study used another organism, and not in the table's order.

Column: ijms-26-08399.nxml-Table_1-Gene
Genes (16): AMPH ARHGEF2 CEP131 DLG5 DNMT1 ELOA EP400 GATAD2A GTF2I HDAC4 IQGAP1 MAP1S PPP1R35 SMAD3 SOX9 ZNF219
